Paper: PMC10998296
Gene lists read by software from the paper's tables and supplementary files (Rummagene). Names were converted to human gene symbols, whatever the organism studied; row order is not kept.

Column: 12931_2024_Article_2791.nxml-Table_1-Gene
Genes (8): CDKN1A, CENPF, GDF15, MMP3, NEK6, SUGCT, TIMP1, TUBA4A

Column: 12931_2024_Article_2791.nxml-Table_2-Gene
Genes (9): CCNB1, CDKN1A, CENPF, DDIT3, GDF15, NEK6, PLAC8, SUGCT, TIMP1

Column: 12931_2024_Article_2791.nxml-Table_3-Genes
Genes (20): B2M, CD274, CD276, CD47, CEACAM1, HLA-A, HLA-B, HLA-C, HLA-E, HMGB1, ICOSLG, NECTIN2, NECTIN3, NECTIN4, NT5E, PVR, SELPLG, TNFRSF14, TNFSF18, TNFSF4

Column: 12931_2024_Article_2791.nxml-Table_4-Genes
Genes (20): B2M, CD274, CD276, CD47, CEACAM1, HLA-A, HLA-B, HLA-C, HLA-E, HMGB1, ICOSLG, NECTIN2, NECTIN3, NECTIN4, NT5E, PVR, SELPLG, TNFSF14, TNFSF18, TNFSF4

Column: 12931_2024_2791_MOESM9_ESM.docx-0-Genes
Genes (628): ABAT, ABHD2, ACTG1, ACTR3C, ADAM12, ADAMTS2, ADGRG6, ADIPOR1, ADIRF, AEBP1, AEN, AIG1, AK1, AK5, AKR1C2, AKR1C3, ALDH1A3, ALDH7A1, AMPD3, ANG, ANGPTL2, ANGPTL4, ANKRA2, ANKRD36B, ANLN, ANP32E, ANXA3, AOPEP, AOX1, AP1M2, AP1S3, APOBEC3B, APOC1, AR, ARHGAP11A, ARHGDIB, ARHGEF9, ARL14, ARL6IP1, ARNT2, ASB1, ASPM, ATF3, ATP13A3, ATP2B1, ATP2C1, AURKA, AURKB, AXL, BARD1, BCHE, BCL2L1, BDKRB1, BDKRB2, BDNF, BEX2, BIRC5, BLOC1S2, BRCA1, BTG1, BTG2, BTN3A1, BTN3A2, BUB1, BUB1B, C11orf91, C1QTNF1, C1R, C1orf21, C2, C3, C4orf46, CACNA2D4, CALD1, CAPSL, CASK, CASP8AP2, CAVIN2, CCBE1, CCDC148, CCDC80, CCN5, CCNA2, CCNB1, CCNB2, CCND2, CCNF, CD274, CD52, CD74, CDC20, CDC25C, CDC42EP2, CDC45, CDC50A, CDC6, CDCA3, CDCA5, CDCA7L, CDCA8, CDCP1, CDH4, CDK1, CDK5RAP2, CDKN1A, CDKN3, CEMIP, CENPE, CENPF, CENPK, CENPM, CENPN, CENPQ, CENPU, CENPW, CEP128, CEP152, CEP55, CEP57, CEP70, CEP85, CES2, CFDP1, CHN1, CHRDL1, CIDEC, CIP2A, CIT, CKAP2, CKAP2L, CKS1B, CLDN1, CLEC2B, CLMP, CLSPN, CLSTN2, CLU, CMBL, COL12A1, COL1A1, COL1A2, COL4A1, COL4A2, COL5A2, COL8A1, COXFA4L3, CPA4, CPQ, CRABP2, CREM, CRIM1, CRISPLD1, CSF2, CSF3, CXCL1, CXCL2, CXCL3, CXCL8, CXXC5, CYB5A, DAAM1, DDB2, DDIT3, DDO, DEPDC1, DEPDC1B, DEPDC7, DEPP1, DESI1, DHRS7, DIAPH2, DIAPH3, DLC1, DLG3, DLGAP5, DOCK2, DOP1B, DPF3, DUSP6, DYNC1H1, DYRK3, EBP, ECSCR, EDA2R, EDIL3, EEF1AKMT4, EHF, EHMT1, EIF5A2, EME1, EMP1, ENO3, EPSTI1, ESCO2, ETV4, EVI2A, EXOSC9, FAM111B, FANCD2, FANCI, FAS, FBXO32, FBXW7, FCMR, FDXR, FEN1, FGF2, FGGY, FHL2, FHOD1, FICD, FKBP7, FLG, FMNL2, FOXM1, G0S2, GABPB2, GADD45A, GALNT14, GALNT7, GAS2L3, GBP1, GBP2, GBP4, GDF15, GDNF, GDPD1, GEMIN2, GFPT2, GFRA1, GINS1, GINS2, GINS4, GMNN, GNA15, GNG4, GPNMB, GPR87, GPX1, GTSE1, H1-1, H1-3, H1-4, H1-5, H2AC12, H2AC6, H2AC8, H2AZ1, H2AZ2, H2BC5, H3C2, H3C3, H4C3, HADH, HAPLN1, HBEGF, HDAC9, HELLS, HIRIP3, HJURP, HLA-DMA, HLA-DRA, HLA-DRB1, HLA-F, HLTF, HMGA1, HMGA2, HMGB2, HMGB3, HMGN3, HMGN5, HMMR, HNRNPA1, HSD17B11, HTR2B, HYI, HYLS1, ICAM1, ID2, IER3, IFI44, IFI44L, IFIT1, IFIT2, IFIT3, IFITM1, IFT20, IGFN1, IKBIP, IL13RA2, IL18BP, IL1A, IL1B, IL20, IL24, IL6, IL7R, IMMP2L, INKA2, INPP5D, IRAK2, ITGA1, ITGA2, ITGB4, KCNJ2, KIF15, KIF18A, KIF20A, KIF20B, KIF23, KIF2C, KIF4A, KIFC1, KLHL4, KNL1, KNSTRN, KPNA2, KRT8, KRT80, KYNU, LAMA5, LAMC2, LETM2, LIF, LIPA, LIPC, LITAF, LMO7, LPXN, LRR1, MAD2L1, MAFF, MAGI3, MAP3K7CL, MAPRE2, MARCHF3, MATN2, MBNL2, MCM10, MCM3, MCM5, MCM6, MCM7, MDM2, MELK, MEST, MKI67, MKS1, MMAB, MMP2, MMP3, MND1, MNDA, MPC2, MPHOSPH9, MPP1, MRAS, MTFR2, MTHFD2L, MX1, MX2, MYBL2, MYH10, MYL9, MYO5B, NABP1, NAMPT, NCAPD2, NCAPG, NCAPH, NCEH1, NDC80, NDRG2, NDUFAF8, NECTIN4, NEK2, NEK3, NEK6, NFKBIZ, NGRN, NIBAN2, NINJ1, NKX3-1, NPTX1, NREP, NRG1, NRM, NRXN3, NT5C3A, NTRK3, NUF2, NUPR1, NUSAP1, OAS1, OAS3, OASL, ODAPH, ODC1, ORC1, OXCT1, OXTR, P4HA2, PAEP, PANX1, PAPPA, PARP1, PARP9, PARPBP, PBK, PCLAF, PCNX2, PDE1C, PDP1, PGRMC2, PHC2, PHGDH, PHKB, PHLDA1, PHYHD1, PI3, PID1, PIEZO2, PIR, PLAC8, PLAU, PLAUR, PLEKHA4, PLK1, PLK3, PLSCR4, PLTP, PMAIP1, PMP22, PNP, POC1A, POLD3, POLH, POPDC2, POU2F2, PPBP, PPIF, PPL, PPP1R15A, PPP2R2B, PPP4R2, PRC1, PRIM1, PRKCA, PRR11, PRSS23, PSD3, PSG2, PSTPIP2, PTGES, PTMA, PTPN6, PTPRN, PTPRR, PTTG1, PXMP4, RAB27B, RACGAP1, RAD51AP1, RAD51B, RAD54B, RARRES2, RBKS, RDH10, RDM1, RFC3, RFC4, RFC5, RGS16, RGS4, RGS5, RGS7, RHNO1, RNASE1, RNASEH2A, RND3, RPL22L1, RRAD, RRM1, RRM2B, RRN3, RSPO3, RTP4, RTTN, S100A3, SAMHD1, SASS6, SAT1, SBSN, SCAPER, SCG2, SEC11C, SELENBP1, SEPTIN6, SERPINB7, SERPINB8, SERPIND1, SERPINE1, SERPINF1, SESN2, SGO1, SGO2, SH2D4A, SHCBP1, SHTN1, SKA1, SKA3, SKP2, SLC12A8, SLC16A6, SLC22A4, SLC25A37, SLC37A4, SLC39A10, SLC43A3, SLC7A4, SLC7A5, SLCO4A1, SLF1, SLFN11, SLITRK4, SMC2, SMC4, SMYD3, SNCA, SNX7, SNX8, SOD2, SOX4, SP140, SPAG1, SPAG5, SPC24, SPC25, SPDL1, SPHK1, SRA1, SSBP2, ST3GAL1, STC1, STEAP1, STMN1, STMN3, STOM, STX8, SUGCT, SYT1, TCF19, TCN2, TENM2, TES, TFPI2, THBS1, THBS2, THBS3, TIGAR, TIMP1, TK1, TLN2, TM4SF1, TM4SF19, TMEM106C, TMEM130, TMEM132A, TMEM14A, TMEM158, TMEM233, TMEM97, TMPO, TMSB15A, TMSB15B, TMSB4X, TMT1B, TNFRSF10A, TNFRSF10B, TNFRSF10D, TNFRSF11B, TNFRSF12A, TNFSF15, TNFSF18, TNIP1, TNIP3, TNNC1, TNS3, TOP2A, TP53I3, TPBG, TPX2, TRAIP, TRAM2, TRIAP1, TRIB3, TRIM16, TRIM47, TRIM59, TROAP, TSC22D1, TSPAN14, TTK, TYROBP, UBA7, UBE2C, UBE2T, UHRF1, ULBP2, UPP1, USP53, UTRN, VEGFA, VEPH1, VGLL3, VSIG1, WDR76, WFDC3, XRCC2, YBX3, ZC3H12A, ZC4H2, ZFAND2A, ZNF382, ZNF563, ZNF66, ZP3, ZWINT

Column: 12931_2024_2791_MOESM10_ESM.docx-0-Genes
Genes (575): ABHD2, ACTG1, ACTR3C, ADGRF4, ADGRG6, ADIPOR1, ADIRF, AEN, AIG1, AK1, AKR1B1, ALDH1A3, ALDH3B1, ALDH7A1, AMPD3, ANG, ANGPTL2, ANGPTL4, ANKRD37, ANLN, ANP32E, ANXA3, AOPEP, AOX1, APOBEC3B, AR, ARHGAP11A, ARHGEF2, ARID5B, ARL6IP1, ARNT2, ASB1, ASB9, ASPM, ASTN2, ATAD2, ATF3, ATP13A3, ATP1B1, ATP2B1, ATP2C1, ATP6V0A1, AURKA, AURKB, AXL, BCHE, BDKRB2, BEX2, BIRC5, BLM, BRCA1, BTG1, BTG2, BTN2A1, BTN3A2, BUB1, BUB1B, C11orf91, C1R, C1orf21, C3, CAB39, CACNA2D4, CAPSL, CAVIN2, CBR3, CCDC14, CCDC148, CCDC152, CCDC80, CCL20, CCN3, CCNA2, CCNB1, CCNB2, CCND2, CCNF, CCRL2, CD274, CDC20, CDC25B, CDC25C, CDC45, CDC50A, CDC6, CDCA3, CDCA7L, CDCA8, CDCP1, CDK1, CDK17, CDKAL1, CDKN1A, CDKN3, CEBPB, CENPE, CENPF, CENPK, CENPM, CENPN, CENPW, CEP152, CEP250, CEP70, CFDP1, CHAF1A, CHEK1, CHN1, CHRDL1, CIDEC, CIP2A, CIT, CKAP2, CKAP2L, CKS1B, CLDN1, CLSPN, CLSTN2, CLU, CNTRL, COL12A1, COL1A1, COL1A2, COL4A2, COL5A1, COL5A2, COL8A1, COXFA4L3, CPA4, CPQ, CREM, CSF2, CSF3, CUL4B, CXCL1, CXCL14, CXCL2, CXCL3, CXCL8, CYB5A, DCBLD2, DCDC2, DCUN1D3, DDIT3, DEPDC1, DEPDC1B, DEPDC7, DGLUCY, DHRS7, DIAPH2, DIAPH3, DLGAP5, DPF3, DRAM1, DUSP6, DYNC1H1, DYRK3, EBI3, ECSCR, EDA2R, EDN1, EEF1AKMT4, EFHC1, EHF, EIF5A2, EMP1, EMP2, ENO3, ERLIN1, ESCO2, ETV4, EVI2A, EXOC4, FAM111B, FANCD2, FANCI, FARS2, FAS, FBXO32, FCMR, FEN1, FGF2, FHOD1, FKBP7, FLG, FMN1, FMNL2, FOLR1, FOXM1, G0S2, GABARAPL1, GABARAPL2, GADD45A, GALNT14, GALNT7, GDF15, GDNF, GDPD1, GEMIN2, GFPT2, GFRA1, GINS1, GINS2, GINS4, GMNN, GNG4, GPNMB, GPR87, GPX1, GTSE1, H1-1, H1-3, H1-4, H1-5, H2AC12, H2AZ1, H2AZ2, H3C2, H3C3, H4C3, H4C5, HADH, HAPLN1, HBEGF, HCFC1R1, HELLS, HERC4, HHIPL2, HIRIP3, HJURP, HLA-F, HLTF, HMGA2, HMGB2, HMGB3, HMGN2, HMGN3, HMGN5, HMMR, HNRNPA1, HPRT1, HSD17B11, HTR2B, HYLS1, IAH1, ICAM1, ID1, ID2, IER3, IFI44, IFITM1, IL13RA2, IL1A, IL1B, IL20, IL24, IL6, IMMP2L, INHBA, INKA2, INO80C, INPP5D, ISCU, ITGA2, JADE1, KIF11, KIF14, KIF15, KIF18A, KIF20A, KIF20B, KIF23, KIF2C, KIF4A, KIFC1, KLHL4, KNL1, KPNA1, KPNA2, KRT8, KRT80, KYNU, LACC1, LAMB1, LAMB3, LAMC2, LETM2, LGALS3, LIF, LIPC, LMO7, LOXL1, LRR1, LURAP1L, MAD2L1, MAFF, MAP3K7CL, MAPRE2, MARCHF3, MATN2, MBNL2, MCM10, MCM3, MCM4, MCM5, MCM7, MDM2, MELK, MEST, MKI67, MMP2, MMP3, MND1, MPC2, MPHOSPH9, MPP4, MRC2, MRGPRX3, MRPL15, MT2A, MTFR2, MTHFD1, MTHFD2L, MYH10, MYL9, MYO1B, NABP1, NAMPT, NASP, NAV1, NCAPD2, NCAPG2, NCAPH, NDC80, NDUFAF8, NECTIN4, NEK2, NEK6, NFKBIA, NFYB, NINJ1, NKX3-1, NREP, NRG1, NRM, NRXN3, NTRK3, NUF2, NUPR1, NUSAP1, ODAPH, ODC1, ORC1, OXCT1, OXTR, PAPPA, PARP9, PARPBP, PBK, PCK2, PCLAF, PCNX2, PDE1C, PHF19, PHGDH, PHKB, PHLDA1, PHYHD1, PI3, PID1, PIEZO2, PIR, PLAAT4, PLAC8, PLAU, PLAUR, PLEKHA4, PLK1, PLK3, PLK4, PLPP3, PLSCR4, PLXDC2, PMAIP1, PMP22, PNP, POC1A, POLA1, POLE2, POPDC2, POU2F2, PPIF, PPL, PPP1R15A, PPP1R9A, PPP2R2B, PPP4R2, PRC1, PRIM1, PRKCA, PRNP, PRR11, PRSS23, PSAT1, PSG2, PSTPIP2, PTGES, PTMA, PTPRM, PTPRN, PTPRR, PTTG1, PTX3, RAB27B, RACGAP1, RAD51AP1, RAD51B, RAD54B, RARRES2, RBKS, RCAN1, RDH10, RDM1, RFC3, RFC4, RFC5, RGS4, RGS5, RHNO1, RNASEH2A, RND3, RPL22L1, RRAD, RRM1, RRM2B, RSPO3, RTN1, S100A10, S100A3, SAT1, SBF2, SCAPER, SCLT1, SEC11C, SELENBP1, SEPTIN6, SERPINB2, SERPINB4, SERPINB8, SERPIND1, SERPINF1, SESN2, SGO1, SGO2, SH2D4A, SHCBP1, SKA1, SKA3, SKP2, SLC11A2, SLC12A8, SLC16A6, SLC16A7, SLC22A4, SLC25A37, SLC27A5, SLC37A4, SLC39A10, SLC39A11, SLC43A3, SLC7A7, SLCO4A1, SLFN11, SLITRK4, SMC1A, SMC2, SMC4, SMYD3, SNX7, SNX8, SOD2, SOX4, SP140, SPAG1, SPAG5, SPC25, SPDL1, SPHK1, SSBP2, ST3GAL1, STC1, STEAP1, STMN1, STOM, STX1A, SUGCT, SULT1A1, SYNE2, SYT1, TAF13, TCAF1, TENM2, TES, TFPI2, TGM2, THBS1, THBS3, THY1, TIGAR, TIMP1, TK1, TLCD5, TLN2, TM4SF1, TM4SF19, TMCC3, TMEM106C, TMEM130, TMEM14A, TMEM158, TMEM233, TMEM237, TMEM38B, TMPO, TMSB15A, TMSB15B, TMSB4X, TNFRSF10B, TNFRSF12A, TNFSF15, TNFSF4, TNIP1, TNIP3, TNNC1, TNS3, TOP2A, TP53I3, TPBG, TPX2, TRABD2A, TRAIP, TRIM23, TRIM8, TRO, TROAP, TSC22D1, TSPAN14, TTK, TUBA4A, UBA5, UBA7, UBE2C, UBE2T, UBR7, UHRF1, UPP1, USP1, USP53, UTRN, VEGFA, VEPH1, VNN1, VRK1, WDHD1, WDR76, YBX3, YRDC, ZC3H12A, ZC4H2, ZNF382, ZNF766, ZNF79, ZNF93, ZP3, ZWINT
